Paper: PMC4857090
Source: Rummagene, which extracts columns of genes from supplementary tables. Genes are given as human symbols even where the study used another organism, and not in the table's order.

Column: srep25255-s2.xls-Sheet_S2-Blastocystis_subtype
Caption: Supplementary dataset 1
Genes (5): CRYBG1, ST7, MMP11, SDCBP, CD82
